Paper: PMC5066258 (part 3 of 3)
Source: Rummagene, which extracts columns of genes from supplementary tables. Genes are given as human symbols even where the study used another organism, and not in the table's order.

Column: srep35224-s6.xls-Bf36-Unnamed_1
Caption: Dataset 5
Genes (2047): AAGAB AAK1 AAR2 AASDHPPT ABCA5 ABCB6 ABCB7 ABCC1 ABCD1 ABHD10 ABHD11 ABHD12 ABHD14A ABI3 ABLIM1 ABLIM2 ABLIM3 ABRAXAS1 ACACA ACAD8 ACADL ACADS ACAT1 ACBD4 ACBD6 ACE ACIN1 ACOT8 ACOX2 ACP4 ACSL1 ACSL3 ACSS1 ACSS2 ACSS3 ACTA1 ACTN4 ACTR1B ADAMTS20 ADAMTS9 ADAMTSL4 ADCK2 ADD1 ADD3 ADGRA2 ADGRG6 ADGRL2 ADGRL4 ADH5 ADHFE1 ADIPOR2 ADNP ADPRHL1 ADPRS ADSL AFDN AFF4 AFG2A AFTPH AGBL4 AGTRAP AHCTF1 AHCYL1 AIDA AIF1 AIFM2 AIFM3 AK1 AKAP11 AKAP9 AKIP1 AKIRIN1 AKIRIN2 AKR1B1 AKT2 AKT3 ALCAM ALDH2 ALDH5A1 ALDH9A1 ALG12 ALG13 ALKBH3 ALKBH6 ALKBH7 ALOX5AP ALPK2 ALS2CL AMBRA1 AMOT AMPD1 AMZ2 ANGEL2 ANGPT2 ANK1 ANK2 ANK3 ANKFY1 ANKRD12 ANKRD23 ANKRD42 ANKS1A ANKS3 ANKS6 ANO10 ANO5 ANTKMT ANXA2 ANXA4 AP1B1 AP1G2 AP2A1 AP2A2 AP2M1 AP5Z1 APBB2 APIP APLP2 APOO APOOL APP APTX AQP7 ARAF ARAP1 ARAP3 ARCN1 ARFIP1 ARHGAP12 ARHGAP21 ARHGAP24 ARHGAP6 ARHGEF10L ARHGEF11 ARHGEF12 ARHGEF2 ARHGEF40 ARHGEF6 ARHGEF9 ARID4B ARK2N ARL1 ARL15 ARL2BP ARL6IP1 ARL6IP6 ARMC6 ARMCX2 ARMCX3 ARRB1 ARRDC3 ARSK ART3 ARVCF ASB11 ASB15 ASB4 ASH1L ASPA ASTE1 ASXL1 ATAD1 ATE1 ATF2 ATF6B ATG13 ATG16L1 ATG4D ATG5 ATG9A ATN1 ATP11C ATP1B4 ATP2A1 ATP5F1B ATP5F1E ATP5ME ATP5MF ATP5PB ATP5PO ATP6V1H ATP8B2 ATP9B ATXN2L ATXN7L2 AXIN1 AZI2 AZIN2 B2M B3GNT5 BAG1 BAG3 BAG6 BAP1 BAX BAZ2B BCAM BCAP31 BCAT2 BCCIP BCHE BCKDK BCL2L12 BCL2L13 BCL3 BCL7B BCL7C BCLAF1 BEST3 BET1 BET1L BIN1 BIRC6 BLOC1S2 BLTP1 BLTP2 BMAL2 BMP2K BMPER BMPR2 BMX BOLA3 BPHL BRAF BRD10 BRD2 BRD8 BTRC BUB3 BUD31 C15orf40 C18orf54 C19orf53 C1QTNF2 C1QTNF5 C1orf174 C1orf35 C1orf50 C1orf54 C5orf22 CA13 CA14 CA3 CA9 CACNA1S CACNB1 CACNG6 CADM1 CADPS2 CALD1 CALHM2 CALML4 CALR CALU CAMK1 CAMK2D CAMK2G CAMKK2 CAMTA2 CAPG CAPRIN2 CAPZB CARM1 CARNS1 CASK CASQ1 CAST CASTOR1 CATSPER2 CBFA2T3 CBX3 CCDC122 CCDC28A CCDC51 CCDC61 CCDC62 CCDC81 CCDC88A CCDC90B CCDC9B CCHCR1 CCL5 CCNG1 CCNI CCNY CCNYL1 CCS CCSER2 CD151 CD164 CD1D CD200R1 CD247 CD300LG CD36 CD40 CDC27 CDC42 CDC42BPA CDK10 CDK16 CENPA CEP164 CEP295 CEP63 CEP85 CEPT1 CERS4 CERT1 CETN2 CFI CHAC2 CHCHD10 CHCHD2 CHCHD3 CHD1 CHD2 CHD3 CHFR CHKA CHL1 CHLSN CHODL CHPT1 CHRDL1 CHTOP CIB1 CIPC CISD2 CLCN1 CLCN3 CLDND1 CLINT1 CLK1 CLK2 CLK3 CLK4 CLPX CLYBL CMAS CNKSR1 CNKSR2 CNNM4 CNOT1 CNOT2 CNOT7 CNOT8 CNTFR COA5 COASY COG1 COG7 COL14A1 COL3A1 COL4A2 COL6A2 COL6A3 COMMD2 COMT COPS3 COPS4 COPS5 COPS7B COQ2 COQ6 COQ9 COX15 COX5A COX6A2 COX6C COX7B CPEB2 CPEB4 CPT1B CRBN CREB1 CREB3 CRIM1 CRLS1 CRYZ CSNK1E CSNK2B CSPP1 CSRP3 CSTF1 CTIF CTNND1 CTSB CTSK CTSL CTSS CUL2 CUL5 CUL9 CUTA CWC27 CXCL12 CXXC1 CXorf38 CYB561D1 CYB5R1 CYP4B1 CZIB DAB2 DAB2IP DALRD3 DAPK2 DARS1 DAZAP1 DCAF10 DCAF7 DCBLD1 DCBLD2 DCN DCTN1 DCUN1D1 DCUN1D5 DDHD2 DDR1 DDRGK1 DDX17 DDX42 DDX50 DDX55 DDX59 DDX6 DECR1 DECR2 DEDD DENND10 DENND2A DENND2B DENND4B DEPTOR DERA DESI2 DGKZ DGUOK DHDH DHRS1 DHRS4 DHRS7 DHX32 DIAPH1 DIP2B DLG1 DLG4 DMAC2L DMD DNAAF9 DNAJB2 DNAJC10 DNAJC14 DNAJC15 DNAJC19 DNAJC7 DNM1 DOCK11 DOCK9 DOK2 DOP1A DPAGT1 DPCD DPF2 DPH3 DPM1 DPP8 DPY19L1 DPY30 DST DTNBP1 DTWD1 DUSP10 DUSP11 DUSP19 DVL1 DYNC1I2 DYNLRB1 DYRK1B DYSF E2F6 EAPP EBAG9 ECE1 ECPAS ECSIT EDEM2 EDNRA EEF1A1 EEF1B2 EEF1G EFCAB14 EFCAB7 EFEMP1 EFEMP2 EGF EGFL7 EGLN1 EGLN2 EHBP1L1 EHMT2 EIF2A EIF2B1 EIF2D EIF3A EIF3E EIF3I EIF4A2 EIF4E2 EIF4ENIF1 EIF4G1 EIF4G2 EIF4H EIPR1 ELF1 ELMOD3 ELOVL7 ELP2 EMC1 EMC2 EMC4 EMC9 EMID1 EMSY ENO3 ENPP2 ENTPD1 EP400 EPAS1 EPB41 EPB41L1 EPB41L3 EPC1 EPM2A EPRS1 EPS15 ERBB2 ERBIN ERC1 ERCC6 ERCC8 ERF ERGIC2 ERI3 ERLIN1 ERMARD ERP29 ESD ETFB ETFDH EVI5L EWSR1 EXD2 EXOC1 EXOC7 EXOSC9 EXTL1 F13A1 FADS1 FAH FAIM FAM120A FAM131A FAM13B FAM13C FAM149A FAM151B FAM162A FAM171A1 FAM174A FAM174C FAM178B FAM185A FAM193B FAM199X FAM20B FAM219B FAM3A FAM53B FAN1 FAP FAR1 FASTKD1 FBL FBLN1 FBLN5 FBP2 FBXL12 FBXL19 FBXL5 FBXW4 FBXW7 FCER1G FCGRT FDX2 FDXR FER FERRY3 FEZ2 FGD2 FH FHIP2A FHIP2B FHOD1 FHOD3 FIBP FKBP2 FKBP5 FKBP8 FLAD1 FLNC FLOT2 FMR1 FN1 FNBP1 FOLR2 FOXN2 FOXN3 FOXRED1 FRAS1 FRMD8 FRRS1 FRY FSD1L FUBP1 FUBP3 FUNDC2 FUS FUT8 FXR1 FYCO1 FYN FYTTD1 FZR1 G6PC3 GAB1 GABBR1 GADD45G GALC GALK2 GALNT11 GAMT GANAB GANC GAPVD1 GAS2L1 GATAD1 GATAD2A GATM GCC2 GCLC GDE1 GEMIN5 GEMIN8 GET4 GFM1 GFPT1 GGCX GGH GGNBP2 GGT5 GGTA1 GHR GINS4 GK GLG1 GLI4 GLMP GLT8D1 GLT8D2 GLYR1 GMDS GNAQ GNAS GNB1L GNB5 GNG10 GNL3 GNPNAT1 GNS GOLGA4 GOLGB1 GOLIM4 GOLPH3L GORASP1 GOSR1 GPD1 GPM6B GPN3 GPR153 GPR180 GPR34 GPRASP3 GPS2 GPX8 GRAMD1A GRB2 GRIP2 GRK2 GRK4 GSE1 GSTZ1 GTF2A2 GTF2B GTF2F1 GTF2H1 GTF2I GTF3A GUF1 GYG1 GYS1 H2AZ1 HADH HADHA HAGHL HAUS1 HAUS2 HCFC1 HCFC1R1 HDAC9 HDDC2 HEATR5A HEBP2 HECTD1 HEMK1 HGSNAT HHATL HID1 HIF1A HINFP HINT3 HIPK1 HIPK3 HJV HLCS HLTF HMBS HMCES HMGB1 HNMT HNRNPC HNRNPD HNRNPH1 HNRNPH3 HNRNPK HNRNPLL HNRNPM HNRNPR HOMER2 HP1BP3 HPS4 HPS5 HR HRC HSD17B10 HSD17B7 HSD17B8 HSDL1 HSDL2 HSF2 HSF4 HSPB8 HSPH1 HUWE1 HYAL2 HYCC1 HYOU1 IAH1 ICMT IDH3G IFFO1 IFNGR1 IFT20 IFT25 IFT52 IGDCC4 IGF1 IGF2R IGFBP7 IKBKG IL11RA IL17RC IL17RE IL18 IL18BP IL33 IL6ST ILF3 IMMP1L IMMT IMPA2 INIP INO80 INPP4A INPP5B INPP5F INTS14 IQCE IQCJ-SCHIP1 IQSEC1 IRAG1 IRF2 ISCA1 ITGAV ITGB1 ITGB4 ITGB6 ITIH3 ITIH4 ITM2B IVD JADE1 JADE3 JAG2 JAK2 JARID2 JPT1 JTB KANSL1L KANSL2 KARS1 KAT2B KAT5 KAT7 KAT8 KCNN1 KCNN3 KCNQ4 KCNT1 KCP KCTD9 KDM1A KDM5C KDM6A KDR KGD4 KHK KIAA0232 KIAA0513 KIAA1191 KIAA1217 KIDINS220 KIF1B KIF1C KIRREL1 KLF4 KLHDC8B KLHL2 KLHL29 KLHL30 KLRK1 KMT2A KMT2B KMT2E KRAS KRIT1 KSR1 KTN1 KXD1 LACTB LACTB2 LAMP1 LAMP2 LAMTOR2 LAMTOR3 LAMTOR4 LANCL2 LARP4 LAS1L LAYN LDB1 LDB3 LDHD LDLRAD4 LEMD2 LENG8 LEPROT LGALS8 LGI4 LHPP LIMK2 LIN54 LIPA LMCD1 LMF2 LMNB2 LONRF3 LPCAT2 LPCAT4 LRCH3 LRP12 LRRC14 LRRC2 LRRC20 LRRC28 LRRC36 LRRFIP2 LSM1 LSM14A LSM5 LSM6 LTA4H LTBP2 LTO1 LUC7L LYPLA2 LYRM1 LYSMD3 LYVE1 LZIC LZTFL1 LZTS2 M6PR MACF1 MACROD1 MACROH2A1 MAGED1 MAGED2 MAGIX MALT1 MAMDC4 MAML1 MAMSTR MAN2C1 MANEA MAOA MAP1LC3A MAP2K2 MAP2K7 MAP4 MAP4K1 MAPRE1 MAPT MATN2 MAVS MAX MBD1 MBNL1 MBNL2 MBNL3 MBTD1 MCAM MCF2L MCM8 MCOLN1 MCRIP2 MDC1 MDFIC MDM4 MECOM MED1 MED10 MED12 MED31 MEDAG MEF2A MEF2C MEF2D MEGF8 MEMO1 MEN1 MEOX1 MEOX2 METTL17 METTL21A METTL3 METTL5 METTL9 MFN2 MFSD1 MFSD11 MFSD12 MGLL MGRN1 MIB2 MICAL3 MICOS10 MICOS13 MICU3 MIEN1 MIF4GD MIGA1 MINDY1 MINK1 MIOS MITD1 MKNK1 MKRN1 MLF1 MLLT1 MLLT10 MLST8 MLX MMADHC MMGT1 MMP23B MOB4 MON1A MON2 MORF4L1 MORF4L2 MOSPD1 MOSPD2 MPC2 MPDZ MPHOSPH9 MPI MPND MPV17L2 MRPL15 MRPL18 MRPL20 MRPL24 MRPL42 MRPL48 MRPL52 MRPL55 MRPL9 MRPS10 MRPS11 MRPS15 MRPS24 MRPS28 MRTFA MS4A2 MS4A7 MSL1 MSMB MSRB2 MTDH MTFMT MTFR1 MTIF2 MTMR1 MTMR10 MTMR14 MTMR2 MTMR3 MTREX MTRR MTX2 MXD3 MYBPC1 MYBPH MYCBP2 MYG1 MYH1 MYH7B MYL1 MYL11 MYL6 MYL9 MYNN MYOC MYOM1 MYOT MYOZ1 MYPN NAA10 NAA16 NAA50 NAALAD2 NADK2 NAGK NAGLU NAMPT NAP1L1 NAP1L4 NAPA NARF NASP NAT9 NAXD NAXE NBR1 NCAM1 NCLN NCOA1 NCOA2 NCOA4 NCOA6 NCOA7 NCSTN NDC1 NDOR1 NDRG3 NDUFA10 NDUFA11 NDUFA12 NDUFA5 NDUFA8 NDUFAB1 NDUFAF3 NDUFAF6 NDUFB3 NDUFB6 NDUFB8 NDUFB9 NDUFC2 NDUFS1 NDUFS2 NDUFS4 NDUFS5 NDUFV2 NEB NECAP2 NEDD4 NEDD8 NEK1 NELFCD NELFE NEURL1 NEXN NF1 NFAT5 NFATC2 NFATC4 NFE2L1 NFE2L2 NFIB NFKBIA NFKBIL1 NFYB NFYC NGLY1 NHEJ1 NHP2 NIPAL3 NISCH NIT1 NKIRAS1 NKTR NMD3 NME2 NME3 NME6 NMRK2 NNAT NOB1 NOSIP NPEPL1 NPEPPS NPR2 NPY1R NR1D2 NR1H2 NR1H3 NR2C2 NR2F2 NR3C1 NR4A2 NRAP NRAS NRM NRP1 NRSN1 NSD1 NSD2 NSD3 NSDHL NSFL1C NSRP1 NSUN2 NT5C NTMT1 NTMT2 NTN4 NUB1 NUCB2 NUDCD3 NUDT13 NUDT17 NUDT22 NUDT4 NUP98 NXN NXPE3 NXT2 OAT OAZ2 OBSL1 OCIAD1 OCRL OGA OGT OLFM1 OLFML2A ORC4 ORMDL1 OSBPL6 OSBPL7 OSGEPL1 OSTC OSTF1 OTULIN OXA1L OXCT1 OXNAD1 P2RX6 P3H1 P4HA2 PAAF1 PABPC4 PABPN1 PACS1 PACSIN2 PAFAH2 PAIP1 PAIP2 PAIP2B PAK1 PALB2 PALM PAM PAN3 PAPOLA PAQR6 PARD3 PARK7 PARP11 PARP16 PARP6 PATL1 PBDC1 PBLD PBX1 PBX3 PCBP2 PCBP4 PCCB PCDH17 PCIF1 PDCD5 PDIA5 PDK4 PDLIM3 PDZD11 PEAR1 PEBP1 PEBP4 PECAM1 PEDS1 PELI3 PEMT PER1 PEX11A PEX11B PEX11G PEX14 PEX19 PEX5 PEX7 PFKFB1 PFKL PGAM2 PGF PGK1 PGLS PGM1 PGM2L1 PGRMC1 PHB2 PHC3 PHF1 PHF11 PHF14 PHF20L1 PHF6 PHKB PHKG1 PHLDB2 PHPT1 PHYH PI16 PI4KA PI4KB PIGO PIGP PIGU PIK3C2B PIK3CA PIKFYVE PIR PITPNB PITPNM2 PJA2 PKD1 PKIA PKN1 PLA1A PLA2G12A PLA2G6 PLAA PLAAT1 PLAAT3 PLAC8 PLCB4 PLCD1 PLD2 PLEKHA5 PLEKHG3 PLEKHH3 PLEKHJ1 PLEKHM2 PLLP PLOD2 PLPP1 PLS3 PLSCR4 PM20D1 PMS1 PMS2 PNISR PNKP PNO1 PNPLA2 PNPLA4 PNPLA6 POFUT1 POGZ POLDIP2 POLDIP3 POLG POLH POLI POLK POLR2I POMGNT1 POMT1 PON2 POPDC1 POSTN POU2F1 PPARD PPFIBP1 PPHLN1 PPID PPM1M PPOX PPP1CB PPP1CC PPP1R12A PPP1R14A PPP1R1B PPP1R8 PPP2R5C PPP2R5D PPP3CB PPP4R3B PPP6R1 PPP6R2 PPP6R3 PPT2 PRADC1 PRDX2 PRDX4 PRDX6 PRELID2 PRKAA2 PRKAB1 PRKAB2 PRKAG1 PRKAG3 PRKAR2A PRMT5 PRMT9 PRPF3 PRRC2A PRRC2B PRRC2C PRXL2B PSAP PSMA3 PSMA6 PSMB1 PSMB4 PSMC2 PSMC6 PSMD11 PSMD2 PSME4 PSMG1 PSPC1 PSPH PTBP1 PTBP3 PTCH1 PTDSS1 PTGES3 PTH1R PTOV1 PTP4A2 PTPN13 PTPN3 PTPRG PTPRJ PTPRM PTS PUM2 PUSL1 PVALB PYGM QNG1 QSER1 QTGAL QTRT1 R3HDM1 RAB10 RAB22A RAB23 RAB27A RAB2B RAB35 RAB3GAP2 RAB9A RABAC1 RABGAP1 RABGEF1 RABGGTB RACK1 RAD23A RAD23B RAD9A RAE1 RALY RANBP2 RANBP9 RANGRF RAPGEF1 RAPGEF2 RASGRP2 RBBP6 RBBP7 RBBP9 RBFA RBM17 RBM18 RBM26 RBM33 RBM38 RBM39 RBM5 RBM7 RBMS2 RBPJ RBPMS2 RC3H1 RCBTB2 RCOR3 RCSD1 REPS1 RESF1 RETREG1 RETREG2 RETREG3 RETSAT REX1BD RFESD RFFL RFX1 RFXANK RFXAP RGP1 RGS12 RGS3 RGS5 RHBDL1 RHOA RHOBTB3 RHOQ RIC1 RIC8B RICTOR RIF1 RING1 RINT1 RIPK1 RIPOR1 RIT1 RLIG1 RMDN1 RMDN3 RMND1 RMP64 RNASEH2A RNASEH2C RNF10 RNF111 RNF121 RNF130 RNF138 RNF14 RNF149 RNF150 RNF157 RNF167 RNF19A RNF19B RNF214 RNFT1 ROBO4 RPAP2 RPL13 RPL13A RPL17 RPL18A RPL22 RPL23 RPL26 RPL30 RPL34 RPL5 RPL6 RPL9 RPP14 RPS16 RPS17 RPS18 RPS27A RPS28 RPS3 RPS3A RPS4X RPS6KA3 RPS6KB2 RPS6KC1 RPS8 RPS9 RRAGC RRP8 RTF2 RTRAF RUFY2 RUNX1 RUSC2 RXRB RXYLT1 RYR1 S100A10 S100A16 SAAL1 SAP18 SAP30BP SAR1B SARAF SARNP SART3 SAT1 SAT2 SBF1 SBNO1 SCAF1 SCAF11 SCAF8 SCAMP5 SCARA3 SCARA5 SCARB1 SCD SCFD1 SCLY SCYL1 SDHB SDR39U1 SEC11C SEC24A SEC24B SEC31A SEC31B SEC61A2 SEC63 SECISBP2L SELENOK SELENOW SEMA3B SEMA3F SEMA3G SEMA4D SEMA6C SEMA6D SENP6 SENP7 SEPTIN4 SEPTIN5 SEPTIN6 SESN1 SETD9 SETX SF1 SF3B1 SFSWAP SGCA SGMS2 SGPP1 SH2B2 SH2D6 SH3BGR SH3BP2 SH3KBP1 SH3PXD2A SHARPIN SHOC2 SIDT2 SIK3 SIKE1 SIMC1 SIRT4 SLC12A2 SLC16A5 SLC16A7 SLC17A5 SLC19A1 SLC25A1 SLC25A14 SLC25A17 SLC25A20 SLC25A25 SLC25A28 SLC25A4 SLC25A45 SLC25A46 SLC27A4 SLC29A1 SLC2A8 SLC30A5 SLC33A2 SLC35A2 SLC35A3 SLC35B3 SLC35F5 SLC37A4 SLC39A11 SLC39A13 SLC39A3 SLC43A2 SLC4A7 SLC50A1 SLC5A4 SLC5A6 SLC66A1 SLC75A1 SLC8A3 SLC9A8 SLC9D1 SLPI SMAD4 SMAP1 SMARCA4 SMC1A SMC4 SMC6 SMG5 SMG7 SMIM11 SMN1 SMPD2 SMPD4 SMPX SMTN SMTNL2 SMYD2 SMYD5 SNAP23 SNAPIN SNF8 SNRNP27 SNRPA1 SNRPD1 SNRPE SNRPN SNTA1 SNU13 SNX14 SNX17 SNX30 SOCS7 SOD2 SORBS2 SORBS3 SORT1 SPARCL1 SPAST SPATA24 SPATA7 SPATS2L SPEG SPHK1 SPI1 SPPL3 SPR SPRYD7 SPTAN1 SQSTM1 SRC SRD5A1 SREK1IP1 SRP72 SRP9 SRPK1 SRPK2 SRPK3 SRRM2 SRSF10 SRSF7 SRSF9 SS18 SSH1 ST3GAL2 ST3GAL4 ST6GALNAC2 ST6GALNAC6 ST7L STAB1 STAC3 STAG2 STAT2 STING1 STK16 STK25 STK38 STRBP STUB1 STUM STX10 STX16 STX2 SUCLA2 SUCLG1 SUMO2 SUN2 SUPV3L1 SVIL SWAP70 SWI5 SYAP1 SYN1 SYNC SYNE2 SYNPO2L SYNRG SYTL2 SZT2 TAB2 TACC2 TACO1 TADA1 TADA2A TAF1A TAF1C TAF2 TAF9B TAGLN TAMALIN TANGO2 TAOK3 TARBP1 TARBP2 TARS2 TASOR2 TBC1D15 TBC1D7 TBC1D9B TBCCD1 TBX3 TCEA1 TCF4 TCF7L2 TDP2 TDRD7 TEAD4 TEK TENT2 TERF1 TESK1 TET2 TEX2 TEX9 TFB1M TFDP2 TFE3 TFEB TFRC TGFBR1 TGFBRAP1 THAP6 THAP7 THNSL2 THOC1 THOC7 THPO THRA THSD1 THUMPD2 THY1 TIAM2 TIMM17B TIMM22 TIMM9 TIPRL TLE4 TLK2 TM2D3 TM6SF1 TM9SF3 TMEM106A TMEM126B TMEM129 TMEM131 TMEM134 TMEM141 TMEM143 TMEM161B TMEM168 TMEM176B TMEM182 TMEM184A TMEM205 TMEM208 TMEM214 TMEM222 TMEM230 TMEM245 TMEM259 TMEM33 TMEM38A TMEM38B TMEM44 TMEM50A TMEM63B TMF1 TMLHE TMOD1 TMOD4 TMTC4 TNFAIP1 TNFRSF11A TNFRSF12A TNFRSF1A TNIP1 TNK2 TNNC1 TNNI1 TNNT1 TNPO1 TNXB TOGARAM1 TOMM20 TOMM22 TOMM40 TOMM40L TOP3B TOR1B TP53I13 TPD52 TPM3 TPP1 TPPP3 TPRA1 TPRKB TRAM1 TRAP1 TRAPPC13 TRAPPC4 TRAPPC6B TRAPPC9 TRDN TRIM23 TRIM35 TRIM6 TRIM63 TRIP4 TRIP6 TRMT1 TRMT2A TRMT2B TRNAU1AP TRPM7 TRPT1 TRRAP TRUB1 TSC2 TSC22D2 TSEN15 TSG101 TSN TSPAN17 TSTD2 TTC13 TTC14 TTC17 TTC28 TTC3 TTC31 TTC38 TTYH2 TUBGCP2 TUT7 TXLNB TXN2 TXNDC15 TYK2 U2AF1 U2SURP UACA UAP1 UBA1 UBA3 UBAP1 UBE2D4 UBE2J1 UBE2K UBE2L3 UBE2L6 UBE2Q2 UBE2V1 UBE2V2 UBE3A UBE3C UBL4A UBLCP1 UBP1 UBQLN1 UBQLN4 UBR1 UBXN8 UCK1 UFC1 ULK1 ULK2 UNC119B UNC45B UNC5B UNK UNKL UQCRC1 URB2 URM1 UROD UROS USF2 USO1 USP11 USP16 USP2 USP24 USP25 USP28 USP30 USP33 USP4 USP45 USP54 USP7 USP8 UVRAG UXS1 UXT VAMP4 VAPB VARS2 VBP1 VCF1 VEGFA VGLL3 VIM VIRMA VKORC1L1 VLDLR VMP1 VPS13D VPS26A VPS29 VPS36 VPS4B VRK2 VRK3 VSIG10 VWA5A WAC WASHC1 WBP1 WBP2 WDFY3 WDR13 WDR20 WDR26 WDR45B WDR55 WDR7 WDR74 WDR83OS WFDC3 WHR1 WIPI1 WIZ WNK1 WRAP73 WRNIP1 WSB2 WWP1 XAB2 XIRP2 XPNPEP1 XPO4 XYLT2 YAP1 YBX3 YIF1A YIPF1 YIPF2 YIPF7 YJU2B ZBTB17 ZBTB44 ZBTB47 ZC3H11A ZC3H11D ZC3H14 ZC3H7A ZCCHC14 ZDHHC12 ZDHHC3 ZDHHC9 ZFAND1 ZFAND2A ZFAND6 ZFP92 ZFR ZFYVE1 ZMYM2 ZMYM4 ZMYND8 ZNF106 ZNF212 ZNF280C ZNF280D ZNF362 ZNF384 ZNF496 ZNF511 ZNF558 ZNF618 ZNF655 ZNF75D ZNF76 ZNF829 ZRANB1

Column: srep35224-s6.xls-Sol36-Unnamed_1
Caption: Dataset 5
Genes (1888): AAGAB ABCB7 ABCD1 ABHD14A ABHD18 ABHD3 ABI3 ABLIM1 ABLIM2 ABLIM3 ABRAXAS1 ACAA1 ACACA ACAD8 ACAT1 ACE ACIN1 ACOT8 ACOX2 ACP1 ACP4 ACSL1 ACSM5 ACTA1 ACTN4 ACVR1 ADAM33 ADAMTS9 ADAP2 ADAR ADD1 ADGRA2 ADGRL2 ADH5 ADHFE1 ADIPOR1 ADPRHL1 ADPRS ADSL AFDN AFF4 AFTPH AGAP3 AGO4 AGPAT1 AHCTF1 AHCYL1 AIDA AK1 AKAP11 AKAP9 AKIP1 AKIRIN1 AKT1S1 AKT2 AKTIP ALCAM ALDH2 ALDH5A1 ALG12 ALG13 ALKBH3 ALKBH6 ALKBH7 ALKBH8 ALOX5AP ALS2CL AMOT AMOTL1 AMPD1 AMZ2 ANGEL2 ANGPTL4 ANK1 ANK2 ANK3 ANKFY1 ANKHD1 ANKRA2 ANKRD12 ANKRD23 ANKRD27 ANKRD42 ANKS3 ANO5 ANTKMT ANXA2 AP1B1 AP1G2 AP2A1 AP2B1 AP2M1 AP2S1 AP5M1 APBA3 APH1A APIP APLP2 APOOL APP APPL2 ARAF ARAP1 ARAP3 ARCN1 ARFIP1 ARHGAP12 ARHGAP21 ARHGAP25 ARHGAP6 ARHGEF10L ARHGEF11 ARHGEF12 ARHGEF2 ARHGEF40 ARID4B ARID5A ARK2N ARL1 ARMC6 ARMCX2 ARMCX3 ARPC3 ARRB1 ARRDC3 ARSK ART3 ARV1 ARVCF ASB11 ASB15 ASB4 ASTE1 ASXL1 ATAT1 ATE1 ATF2 ATF4 ATF6B ATG13 ATG14 ATG4D ATG9A ATL2 ATN1 ATOX1 ATP10A ATP11C ATP1B4 ATP2A1 ATP2B1 ATP5F1E ATP5ME ATP5MF ATP5PB ATP5PO ATP6V0A2 ATP6V1H ATP8B2 ATP9B AXIN1 AZI2 B4GALT2 BACE1 BAG6 BAIAP2L2 BAP1 BAX BAZ2B BCAM BCAP31 BCAR1 BCAS2 BCAT2 BCCIP BCKDK BCL2L12 BCL2L13 BCL3 BCL7B BCLAF1 BCORL1 BEST3 BET1 BET1L BEX1 BICRA BID BIN1 BIRC6 BLTP1 BLVRA BMP2K BMPER BOLA3 BPHL BRD10 BRD2 BRD8 BRIX1 BRMS1 BRPF1 BSDC1 BTNL9 BTRC BUD31 C15orf40 C19orf53 C1QA C1QC C1QTNF2 C1QTNF5 C1orf21 C1orf35 C1orf50 C1orf54 C4orf33 C5orf22 CA13 CA14 CA3 CA9 CACNA1S CACNB1 CACNG6 CADM1 CALHM2 CALM1 CALML4 CALR CALU CAMK1 CAMK2D CAMK2G CAMKK2 CAMTA2 CAPRIN2 CAPZB CARM1 CARNMT1 CARNS1 CASP2 CASQ1 CAST CASTOR1 CAT CATSPER2 CATSPERG CAV2 CCAR1 CCDC186 CCDC25 CCDC28A CCDC51 CCDC61 CCDC88C CCDC9 CCDC9B CCL5 CCNG1 CCNI CCNYL1 CCSER2 CD151 CD164 CD200R1 CD247 CD300LG CD36 CD40 CD86 CDC27 CDC42 CDC42BPA CDCA7L CDK10 CDK5RAP1 CDK7 CDKAL1 CDKN3 CDR2L CEP120 CEP290 CEP295 CEP350 CEP85L CEPT1 CERT1 CETN2 CFAP298 CFI CFL1 CHAC2 CHCHD10 CHCHD3 CHD1 CHD2 CHD3 CHID1 CHLSN CHODL CHRDL1 CHTOP CIB1 CILK1 CILP CKM CLCN1 CLCN3 CLDND1 CLINT1 CLIP1 CLK1 CLK2 CLK3 CLK4 CLPX CLYBL CMAS CMBL CNKSR1 CNN2 CNNM4 CNOT1 CNPY3 CNTFR COASY COG4 COL14A1 COL6A3 COMMD2 COMMD7 COMT COPG2 COPS3 COPS4 COPS5 COPZ2 COQ2 COQ6 COQ9 COX5A COX5B COX6A2 COX6C COX7B CPEB2 CPEB3 CPEB4 CPED1 CPT1B CRAT CRBN CREB1 CREB3 CREBBP CREBRF CREG1 CRIM1 CRLS1 CRYZ CSDE1 CSNK1E CSNK2B CSRP2 CSRP3 CTH CTNNAL1 CTNND1 CTSS CTSZ CTTNBP2NL CUL1 CUL5 CUTA CXCL12 CXXC1 CXorf38 CYB561D1 CYB5R1 CYB5R3 CYB5R4 CYRIB CYSTM1 CZIB DAB2 DALRD3 DARS1 DAZAP1 DCAF17 DCBLD1 DCN DCTN1 DCTN6 DCUN1D1 DCUN1D2 DCUN1D5 DDB1 DDHD2 DDI2 DDR1 DDX17 DDX23 DDX6 DECR1 DECR2 DEDD DEDD2 DENND10 DENND1B DENND2A DEPTOR DESI2 DFFA DGKZ DGUOK DHRS1 DHRS3 DHRS4 DHRS7C DHX32 DIAPH1 DIP2B DIS3L DLG1 DLG4 DMAC2L DMD DMXL1 DNAJB2 DNAJB4 DNAJC14 DNAJC19 DNM1 DOK2 DOP1A DPCD DPF2 DPH3 DPM1 DPY19L4 DPY30 DRC8 DROSHA DST DTWD1 DUS2 DUSP10 DUSP19 DYNC1I2 DYNLRB1 DYRK1B DYSF EBAG9 ECD ECE1 ECHS1 ECI1 ECPAS ECSIT EDRF1 EEF1B2 EEF1G EFCAB14 EFEMP1 EFEMP2 EFNA1 EFS EGFL7 EGLN1 EGLN2 EHMT2 EI24 EIF2A EIF2AK2 EIF2D EIF2S1 EIF3E EIF3H EIF3I EIF3J EIF4A2 EIF4G1 EIF4G2 EIF4H EIPR1 ELAVL1 ELF1 ELMOD3 EMC1 EMC2 EMC4 EMC9 EMILIN2 EML3 EML4 EMSY ENO3 ENOSF1 ENTPD1 EP300 EP400 EPAS1 EPB41L1 EPB41L3 EPC1 EPHX2 EPM2A EPRS1 EPS15 EPS15L1 ERC1 ERCC8 ERF ERG ERGIC2 ERI3 ERLIN1 ERMARD ESD ESYT2 ETFB ETFDH EVI5L EWSR1 EXD3 EXOC1 EXOC7 EXOSC9 EXTL1 FADS1 FADS3 FAM133B FAM13B FAM149A FAM162A FAM174A FAM174C FAM178B FAM185A FAM193B FAM20B FAM3A FAM3C FAM53B FAP FAR1 FASTKD2 FAU FBP2 FBXL12 FBXL3 FBXO8 FBXO9 FBXW11 FBXW4 FCER1G FCGRT FCSK FDX2 FERMT3 FEZ2 FGD2 FGFR1OP2 FH FHIP2A FHIP2B FHOD1 FHOD3 FIBP FIP1L1 FIS1 FKBP2 FKBP5 FKBP7 FKBP8 FLNC FLOT1 FMO1 FMR1 FN1 FNBP1 FOLH1 FOXN3 FOXRED1 FRRS1 FRY FSD1L FUBP1 FUBP3 FURIN FUS FXR1 FXR2 FYCO1 FYTTD1 FZR1 G3BP2 GAB1 GABBR1 GADD45G GALK2 GAMT GANAB GANC GAPVD1 GAREM1 GAS2L1 GATAD1 GATAD2A GCC2 GCLC GDE1 GDI2 GEMIN8 GET3 GET4 GFPT1 GGCX GGH GGNBP2 GGTA1 GK GKAP1 GLB1L GLI4 GLIPR1 GLRX3 GLT8D1 GLT8D2 GLUL GLYR1 GMDS GMFG GMIP GMPR GNAS GNB1L GNG10 GNL2 GNPDA2 GNPNAT1 GOLGA4 GOLGB1 GOLPH3L GOSR1 GOT1 GPANK1 GPATCH3 GPD1 GPKOW GPM6B GPR137 GPR180 GPR34 GPRASP2 GPS2 GPX8 GRAMD1A GRB10 GRIP2 GRK2 GRK3 GRK4 GSDMD GSE1 GSK3B GSTZ1 GTF2A2 GTF2B GTF2H3 GTF3A GTPBP1 GTPBP10 GTPBP8 GUCD1 GUCY1A1 GUF1 GYG1 GYS1 HACL1 HAGHL HAUS1 HAUS2 HCFC1 HCFC1R1 HDAC9 HDDC2 HEATR5A HECTD1 HERC1 HEXA HEYL HHATL HINFP HINT3 HIPK3 HIVEP1 HJV HLTF HMCES HMCN2 HMGCL HNRNPD HNRNPH1 HNRNPH3 HNRNPK HNRNPM HNRNPU HOMER2 HP1BP3 HR HSD17B10 HSD17B4 HSD17B8 HSDL1 HSF2 HSF2BP HSF4 HSPH1 HUWE1 HYAL2 HYCC1 IAH1 IDH2 IDH3A IDH3G IFI44 IFI44L IFNGR1 IFT25 IGF1 IGFBP7 IKBKG IL11RA IL17RC IL18 IL18BP IL33 IL6ST ILF3 IMMP1L IMMT INPP5F INPPL1 INTS6L IP6K1 IPO4 IPO7 IQCE IQSEC1 IRAK1 IRF2 ISCA1 ITGAV ITGB1 ITGB4 ITGB5 ITGB6 ITIH4 ITM2B ITPKC IVD IVNS1ABP JADE3 JAG1 JAG2 JAK2 JMJD4 JTB KANSL1 KANSL1L KARS1 KAT2B KAT5 KAT7 KAT8 KATNB1 KCNJ3 KCNN1 KCNT1 KDM1A KDM3A KDM3B KDM5C KDM6A KDR KDSR KGD4 KHK KIAA0232 KIAA0513 KIAA1191 KIAA1217 KIAA1671 KIDINS220 KIF1B KIF1C KIRREL1 KLF4 KLHDC2 KLHDC3 KLHDC8B KLHL12 KLHL29 KLHL30 KLHL40 KLRK1 KMT2E KMT5A KRAS KSR1 KTN1 KXD1 LACTB LACTB2 LAD1 LAMP2 LAMTOR2 LAMTOR3 LAMTOR4 LANCL2 LARGE1 LARP4B LAS1L LAYN LDB3 LDHD LEMD2 LENG8 LGALS8 LGI4 LIN54 LITAF LIX1L LMCD1 LMF2 LPCAT4 LRCH3 LRRC14 LRRC2 LRRC28 LRRFIP2 LSG1 LSM1 LSM14A LSM6 LTA4H LTBP2 LTO1 LVRN LYPD6 LYPLA2 LYRM1 LYSMD3 LZIC LZTFL1 LZTR1 M6PR MACF1 MACROD1 MACROH2A1 MAF1 MAGED1 MAGED2 MAGI1 MAGIX MAMSTR MAN1B1 MAN1C1 MAN2A1 MAN2A2 MAN2C1 MAP2K2 MAP2K7 MAP3K14 MAP4 MAPK8IP3 MAPKAPK5 MAPRE1 MAPT MAVS MAX MBD1 MBNL1 MBNL2 MBTPS1 MCAM MCOLN1 MCRIP2 MDC1 MDFIC MDM2 MDM4 MECOM MED12 MED15 MED16 MED25 MED28 MEDAG MEF2A MEF2C MEF2D MEGF8 MEMO1 METAP1D METAP2 METTL14 METTL21A METTL5 MFN2 MFSD11 MGMT MGRN1 MIB2 MICAL3 MICOS10 MICOS13 MICU1 MICU3 MIEN1 MIF4GD MINK1 MIOS MKNK1 MKRN1 MLF1 MLLT1 MLLT10 MLX MLXIP MMADHC MMD MMP14 MMP2 MOCS2 MON1A MON2 MORF4L1 MORF4L2 MOSPD1 MPC2 MPDZ MPI MPND MPV17L2 MPZL1 MRPL11 MRPL15 MRPL18 MRPL20 MRPL24 MRPL28 MRPL3 MRPL38 MRPL48 MRPL55 MRPL9 MRPS11 MRPS24 MRPS28 MRRF MRTFA MSL1 MSMB MSRB3 MSS51 MTDH MTERF3 MTF2 MTIF2 MTMR10 MTMR14 MTMR2 MTMR3 MTRF1 MTX2 MUS81 MYBPC1 MYCBP2 MYG1 MYH1 MYH2 MYH7 MYL1 MYL11 MYL3 MYL6 MYLK2 MYNN MYO1E MYOC MYOT MYOZ1 MYPN N4BP2 NAA10 NAA15 NAA16 NAA50 NADK2 NAGK NAGLU NAMPT NAP1L1 NARF NAT9 NAXD NBEAL1 NBN NBR1 NCAM1 NCAPH2 NCF4 NCOA1 NCOA2 NCOA4 NCOA7 NCSTN NDRG3 NDUFA10 NDUFA13 NDUFA5 NDUFAB1 NDUFB3 NDUFB6 NDUFB9 NDUFC2 NDUFS2 NDUFV2 NECAP2 NEDD8 NELFCD NELFE NEURL1 NEXN NF1 NFAT5 NFATC2 NFATC2IP NFE2L1 NFE2L2 NFIB NFKBIL1 NFYB NHERF2 NID2 NIPSNAP3A NIT1 NKIRAS1 NKTR NMD3 NME2 NME6 NMRK2 NONO NOP53 NOSIP NPL NPLOC4 NPR2 NPRL3 NQO1 NR1D2 NR1H3 NR2C1 NR2C2 NR2F2 NR3C1 NR4A2 NRAP NRAS NRBF2 NRP1 NSDHL NSFL1C NSRP1 NSUN2 NT5C3A NTMT1 NTMT2 NTN4 NTN5 NUDT13 NUDT22 NUDT4 NUP43 NXT2 OAT OAZ2 OBSL1 OCIAD1 OCRL OGA OGT OLFM1 OLFML2A OPA1 ORC4 ORMDL1 OSBPL5 OSBPL6 OSGEPL1 OXA1L OXNAD1 P2RX6 P3H3 P4HA2 PAAF1 PABIR2 PABPC4 PAIP2 PAK1 PALM PAM PAN3 PAPOLA PAQR6 PARD3 PARK7 PARN PARP11 PARP16 PARP6 PARVB PATL1 PBDC1 PBX1 PBX3 PCBP2 PCBP4 PCCB PCIF1 PCNX1 PCOLCE2 PCYOX1 PDCD4 PDCD5 PDE7A PDE7B PDHA1 PDHX PDIA5 PDK3 PDK4 PDLIM3 PDLIM5 PDPN PDZD11 PEAR1 PEBP4 PECAM1 PEDS1 PEMT PER1 PET100 PEX11A PEX11B PEX13 PEX14 PEX19 PEX5 PFKFB1 PFKL PGAM2 PGF PGGT1B PGK1 PGM1 PGM2L1 PHACTR1 PHACTR4 PHB2 PHF1 PHF11 PHF14 PHKB PHKG1 PHLDB2 PHOSPHO2 PHPT1 PHTF2 PHYH PI16 PI4KB PIGN PIGO PIGU PIGX PIK3C2B PIK3IP1 PIKFYVE PIR PITPNB PITPNM2 PJA2 PKD1 PKIA PKN1 PLA1A PLA2G12A PLAA PLAAT1 PLAAT3 PLAC8 PLCD1 PLEKHA3 PLEKHG3 PLEKHH3 PLEKHJ1 PLEKHM2 PLLP PLOD2 PLPP1 PLS3 PLSCR4 PM20D1 PML PMS1 PMS2 PNKP PNPLA2 PNPLA6 POGZ POLDIP3 POLE3 POLG POLI POLR2C POLR2I POLR3GL POLR3H POMT1 PON2 POPDC2 POSTN PPA2 PPARD PPFIBP1 PPHLN1 PPID PPOX PPP1CB PPP1R12A PPP1R14A PPP1R18 PPP1R1B PPP1R3A PPP1R3F PPP2CB PPP2R1B PPP2R5C PPP3CB PPP6C PPP6R1 PPP6R2 PPP6R3 PPT2 PRADC1 PRDX2 PRKAA1 PRKAA2 PRKAB2 PRKAG1 PRKAG3 PRKD3 PRMT5 PRPF3 PRPF31 PRPF40B PRRC2B PRRC2C PRRG2 PRUNE1 PRX PRXL2B PRXL2C PSAP PSMA2 PSMA3 PSMA6 PSMB1 PSMB7 PSMC2 PSMD11 PSMD12 PSMD2 PSMD4 PSME4 PSPC1 PSPH PSTPIP2 PTBP1 PTCH1 PTGFRN PTK2B PTOV1 PTP4A2 PTPA PTPN13 PTPN4 PTPN9 PTPRG PTS PTTG1IP PUM2 PUS1 PVALB PWWP3B PXDC1 QSER1 QTGAL QTMAN QTRT1 R3HDM1 R3HDM4 RAB10 RAB11B RAB22A RAB23 RAB27A RAB35 RAB9A RABAC1 RABEPK RABGAP1 RABGGTB RAD23A RAD23B RAD9A RAE1 RALY RANGRF RAPGEF1 RARS1 RAVER1 RBBP6 RBBP7 RBFA RBL1 RBM10 RBM17 RBM18 RBM26 RBM33 RBM39 RBM5 RBM6 RBPJ RC3H1 RCAN1 RCBTB2 RCOR3 RCSD1 RELA REPS2 RESF1 RETREG1 RETREG3 REV1 REX1BD RFC3 RFESD RFFL RFX1 RFXANK RFXAP RGS12 RGS3 RGS5 RHOA RHOQ RHOT2 RIC8B RIF1 RILP RING1 RINT1 RIOK3 RIT1 RLIG1 RMDN1 RMP64 RNASEH2A RNASEH2C RNF10 RNF121 RNF125 RNF130 RNF14 RNF149 RNF167 RNF185 RNF19A RNF19B RNF214 RNF215 RNF5 RNPEPL1 ROBO4 ROGDI RORC RPAP2 RPGR RPL11 RPL12 RPL13A RPL18A RPL23 RPL26 RPL26L1 RPL30 RPL34 RPL5 RPL9 RPS15 RPS16 RPS17 RPS18 RPS20 RPS27A RPS28 RPS3A RPS4X RPS6KB2 RPS9 RPUSD3 RRAGD RRAS RRP8 RTF2 RUFY2 RUSC2 RXRB RXYLT1 RYR1 S100A10 S100A14 S100A16 SAAL1 SAE1 SAFB2 SAMD4A SAP130 SAP18 SAP30BP SAR1B SARNP SAT1 SBF1 SBNO1 SCAF1 SCAF11 SCARA5 SCARB1 SCARF1 SCLY SCN4A SDC4 SDF2 SDF4 SDR39U1 SEC22C SEC23A SEC24A SEC24B SEC31A SEC61A2 SECISBP2L SEL1L SELENOO SEMA3F SEMA3G SEMA4D SEMA6C SEMA6D SENP6 SENP7 SEPTIN4 SEPTIN5 SEPTIN6 SETD7 SETD9 SF1 SFSWAP SGCA SGMS2 SGPP1 SH2B2 SH2B3 SH3BGR SH3BP5L SH3PXD2A SHC1 SIDT2 SIK3 SIKE1 SLC12A2 SLC15A4 SLC16A5 SLC16A7 SLC19A1 SLC22A17 SLC22A23 SLC25A1 SLC25A16 SLC25A17 SLC25A19 SLC25A25 SLC25A28 SLC25A4 SLC25A44 SLC25A45 SLC25A46 SLC27A3 SLC29A1 SLC29A2 SLC30A5 SLC33A2 SLC35A2 SLC35F5 SLC37A4 SLC38A4 SLC38A9 SLC39A11 SLC39A13 SLC39A3 SLC39A8 SLC41A1 SLC43A2 SLC44A2 SLC4A7 SLC68A1 SLC8A3 SLPI SLX9 SMAD4 SMAD7 SMAP1 SMARCA4 SMC4 SMG5 SMG7 SMIM11 SMPX SMTN SMTNL2 SMYD1 SMYD2 SNAP29 SNAPIN SNF8 SNRK SNRNP27 SNRPA1 SNRPE SNRPG SNTA1 SNU13 SNUPN SNX11 SNX14 SNX17 SNX2 SNX25 SOCS7 SORBS2 SORBS3 SPARCL1 SPAST SPATA24 SPATS2L SPEG SPI1 SPPL2A SPTAN1 SQSTM1 SRD5A3 SREK1IP1 SRP72 SRP9 SRPK1 SRPK2 SRRD SRRM2 SRSF10 SRSF7 SS18 SSBP2 SSH1 SSH2 SSR4 ST3GAL4 ST6GALNAC2 ST6GALNAC6 STAC STAC3 STAG2 STARD5 STING1 STK16 STK17B STK3 STK38 STN1 STT3B STUB1 STX16 SUSD1 SVIL SWI5 SYAP1 SYNC SYNE2 SYNPO2L SYNRG SYTL2 SZT2 TAB2 TAB3 TACC2 TAF9B TAGLN TANGO2 TARBP2 TATDN3 TBC1D15 TBC1D4 TBC1D7 TBC1D9B TBCCD1 TCEANC TCEANC2 TCF25 TCF4 TCF7L2 TCP1 TCTN1 TDP2 TDRD7 TEAD3 TEAD4 TEK TENT2 TENT4B TERF1 TERF2 TET2 TEX9 TFB1M TFE3 TFEB TFRC TGFBR1 THAP1 THAP7 THNSL2 THOC7 THRA THSD1 TIMM13 TIMM17B TIMM9 TLE2 TLE4 TLK2 TM2D3 TM6SF1 TMA16 TMED10 TMEM106A TMEM126B TMEM129 TMEM131 TMEM134 TMEM141 TMEM143 TMEM161B TMEM168 TMEM182 TMEM184A TMEM185A TMEM205 TMEM214 TMEM245 TMEM33 TMEM38A TMEM63A TMEM63B TMF1 TMLHE TMOD1 TMOD4 TMTC4 TNFRSF11A TNFRSF12A TNFRSF1A TNIP1 TNK2 TNKS2 TNNC1 TNNI1 TNNT1 TNPO1 TNPO3 TNXB TOGARAM1 TOMM22 TOMM40L TOP2B TOR1B TOX4 TP53 TPM3 TPPP3 TPR TPRA1 TPRKB TRA2A TRAF2 TRAM1 TRAPPC1 TRAPPC11 TRAPPC13 TRAPPC4 TRAPPC6B TRAPPC9 TRDN TRIM23 TRIM35 TRIM55 TRIP4 TRIP6 TRMT2B TRNAU1AP TRPT1 TRRAP TSC2 TSC22D2 TSG101 TSLIG3A TSN TSTD2 TTC17 TTC3 TTC31 TTC38 TTF1 TTYH2 TUBGCP2 TUT7 TXLNB TXN2 TXNDC15 TXNL1 TXNRD3 U2AF1 U2SURP UAP1 UBA1 UBA2 UBA3 UBALD2 UBE2D4 UBE2J2 UBE2K UBE2L3 UBE2L6 UBE2Q2 UBE2V1 UBE2V2 UBE3A UBE3C UBL4A UBLCP1 UBP1 UBQLN1 UBQLN4 UBXN8 UCHL5 UFC1 ULK1 UNC119B UNC45B UNC5B UNK UQCRC1 UROD UROS USF2 USP11 USP16 USP2 USP21 USP24 USP25 USP28 USP30 USP4 USP54 USP7 USP9X UTP20 UXS1 UXT VAPB VARS2 VBP1 VCAN VCF1 VEGFA VIM VIPAS39 VIT VLDLR VPS26A VPS26C VPS29 VPS36 VRK2 WAC WASHC1 WBP1 WBP2 WDFY3 WDR13 WDR20 WDR45 WDR47 WDR48 WDR55 WDR7 WDR82 WDR83OS WHR1 WIPI2 WIZ WNK1 WNT4 WRAP73 WSB2 WSCD1 WWP1 XAB2 XIRP2 XPNPEP1 XRCC1 XRN1 YAP1 YBX3 YIPF1 YIPF2 YIPF7 ZBTB24 ZBTB47 ZC3H14 ZC3H7A ZCCHC14 ZCCHC8 ZDHHC12 ZDHHC2 ZDHHC3 ZDHHC9 ZFAND1 ZFAND2A ZFAND2B ZFAND6 ZFP14 ZFP2 ZFY ZMYM4 ZNF212 ZNF217 ZNF276 ZNF280C ZNF362 ZNF384 ZNF385B ZNF385D ZNF511 ZNF512 ZNF568 ZNF583 ZNF652 ZPR1 ZRANB1 ZWINT
